Paper: PMC6489267
Source: Rummagene, which extracts columns of genes from supplementary tables. Genes are given as human symbols even where the study used another organism, and not in the table's order.

Column: 40880_2019_369_MOESM8_ESM.docx-0-Additional_file_8_Differentially_expressed_genes_between_KDM8-high_and_-low_groups_in_liver_cancer_cohort_LIHC_1
Caption: To ascertain the biological consequences of deregulated KDM**8**  Additional file 8. Differentially expressed genes between KDM8-high and -low groups in the liver cancer cohort (LIHC)
Genes (700): TYRO3, DNMT3L, CYBA, ITIH2, PTK7, SRSF12, TAFA5, CDC20, CYP2C8, S100A2, G0S2, SHCBP1, CYP26A1, INSIG1, MNMIP1, ARRDC4, RAB34, ABAT, TNFSF12-TNFSF13, ZG16, CFHR3, SLCO1B1, MT1X, TTR, LGALS2, CA14, FOXN4, ARK2C, ACOT11, FAXDC2, CDCA7, MZB1, CHADL, SAA4, GADD45A, CBS, ABCG5, HTR1D, SLC5A11, CGNL1, AKR1C4, GRIP1, SLC5A12, ANXA10, NR1I3, ACRBP, SLC25A34, RANBP3L, THRSP, F9, DMGDH, TG, APLP1, GCGR, NOS2, VSIG2, MAN1C1, F12, CDC42BPG, FBXO2, XKR9, RHOF, KHK, INHBC, CES3, AQP9, KCNK17, UPB1, EPCAM, KNG1, MOGAT3, TRIM17, ST6GALNAC4, ADH1A, PRR18, MTHFD1, SLC39A4, PGLYRP2, CYP2A7, DRD1, OIT3, SLC6A12, RARRES2, ROS1, SLC29A4, SARDH, SPATC1L, CHAD, SLC47A1, HMGA1, PCNX2, HAPLN4, RGMB, SHISAL2A, HACD1, BCHE, RIBC2, ZNF296, CACNA1E, PADI1, NDRG2, SACK1F, PIMREG, SLC12A5, ADRA1B, CYP3A43, DAGLA, IL27, FAP, STPG3, RNASE4, CA3, CFH, ACOX2, CYP2C18, MFAP3L, MFSD2B, SAXO4, GUCA2A, SLC6A13, SLC22A7, CYP4A11, NMB, ACY3, KRT80, SLC46A3, ACSM2A, FAM13A, LIME1, PYCR1, SLC16A9, PIP4P2, ADAM12, DAO, SEC14L2, CUX2, USH2A, CFHR2, LCAT, RBP5, ELOVL4, AOC1, DKK1, CPB2, ACOT12, SRD5A2, TEX19, CPED1, NR0B2, TRO, MEDAG, MBOAT4, AGXT, ESR1, GBP7, WSCD1, PACRG, SULT1C2, CRYAA, TTC39A, TPRG1, TMPRSS6, DPP10, ZNF385B, COL9A2, GRAMD1B, MFSD2A, BCO2, CYP2B6, PAGE1, TFR2, NLRP14, SLC38A3, GPR158, SLC22A3, FTCD, DHRS1, CA12, TNFSF15, CRYAB, CYFIP2, PON3, ADRA2A, ACADL, IL21R, CREB3L3, OBSCN, C8A, DMRTA1, ASPDH, GYS2, UNC13A, COL5A3, AKR7L, SLCO1B3, ST3GAL6, A1BG, AMBP, ABCB11, HS3ST2, CHRFAM7A, CCL16, WNT3A, ARHGEF26, NUGGC, OBSL1, EFHD1, SERPINC1, BICD1, DIRAS3, PLEKHB1, ADGRB2, EPHX1, SCP2, ADAM28, IGDCC4, PLA2G7, PCP4L1, SPDYC, PROSER2, ORM2, LINGO4, PTGES, RND2, HPGDS, APOL1, ITIH3, CPN2, CA11, AFM, MASP2, TF, TMEM25, TRIM31, HOMER1, CYP8B1, TESC, HEATR4, LDHC, ESPN, GARNL3, SHMT1, SERPINA10, XCL1, DNAAF1, CYP4F2, SLC7A1, TMC6, HSH2D, F7, APOC3, TTBK1, AKR1C8, AKR7A3, GGTLC1, PPM1E, SLC16A2, F11, LRRTM4, HOMER3, IGF1, CDH16, SLC17A4, CACNA1D, FAM90A1, DCXR, ANO3, KCP, SERPINA11, FYB2, RORA, MAPK13, ANGPTL6, SLC51A, SH3RF2, VASH2, MLIP, PGC, GPR160, FOXQ1, MYBPHL, NLRP6, RORC, TLR3, NDN, PCOLCE2, RAB3D, ADH1B, EPHA1, AMY2A, TSLP, HPX, CDHR2, DGAT2, MPP2, MMP9, LRRC36, AKR1D1, RUNDC3B, UAP1L1, VGF, HAO2, CXCL17, CSAD, FGGY, KLKB1, FBXL2, HP, TMPRSS15, MAP1A, HPR, GABRE, DBH, ANGPTL8, GLIS2, CDO1, CYP3A4, ZMYND12, NQO1, SIRPG, BHMT, RAB38, RENBP, DDR1, CYP2C19, CA13, GRAMD1A, ACKR2, MAP10, FLNC, EVC2, STRA6, FITM1, ERICH3, RDH16, GUCY2C, CYP4A22, C5AR2, SULT2A1, RHCE, TM6SF2, PFKFB1, HOXC10, CPS1, DGKG, CLIC3, RGN, ITGAM, FAM184A, CREB3L1, ACACB, GLYATL1, C8B, CTLA4, CIB2, FETUB, ARHGAP20, MDK, ADH7, ABCA6, SLC6A1, KIAA0319, GGT1, ZMAT1, GALNT12, RAB17, ASPHD1, TRIM71, WNT5B, F2RL2, CFHR4, PON1, KDM8, TRIM16, CYP27A1, ZBTB16, ZSWIM5, GCK, AMY2B, PIPOX, SPECC1, GNAO1, MAGEE1, ESYT3, HAO1, ABCC6, G6PD, TTPA, LRRC3, IGSF9, RHCG, SEC14L3, CECR2, SLC2A2, ADAMDEC1, MYH1, NAT2, PDXP, UGT2B10, FGF21, CTNNA3, JAKMIP2, ORM1, CEP126, MME, PYCARD, F2, FMO3, LPCAT1, TAT, GREM2, CDHR5, PGAP4, SLC22A9, ITIH4, ADH4, HORMAD2, RBP4, SULT1B1, ITGB4, ANO1, AGXT2, LTB, FOXJ1, CLDN14, ACSM2B, TERB2, RNF157, ANKRD35, ATF5, DNAJC5B, TAL2, POPDC3, LEAP2, MMP12, DAB1, ABCA9, ENTPD8, MROH8, LIPG, MLXIPL, NRSN2, ADH1C, ETNPPL, OLFM2, ADAM23, SLC1A5, ADSS1, PLIN5, HAVCR1, LPAR2, LAMA1, SPP2, LECT2, PTPRD, CHI3L2, PALMD, RAB36, RFPL4A, RTL9, CD7, EHHADH, ANG, CIDEB, MISP, OGDHL, SULF1, SLC27A5, SLC22A25, RTP3, TENM4, CABYR, HPDL, IGFALS, RGS20, SELENBP1, CCL3L3, AMY1A, TTC36, SCN8A, PROZ, ACSM5, MYCL, SYNGR3, CLCF1, ZIC1, LRRC1, APOA1, ALB, SPX, HJV, PCK2, MATN3, GJC3, ITIH1, PLG, COL22A1, HES4, CDA, FAM227A, SPP1, SPHK1, CILP2, HSD17B6, CES4A, ZDHHC13, SLC10A1, FRAS1, IGF2BP1, EXPH5, PHLDA3, DPF3, CCR8, SLC7A11, FAM20A, APOA5, CES5A, ETNK2, G6PC1, ADCYAP1, SERPINA5, CRMP1, PPP1R3B, SCNN1B, FNDC5, GHR, TPPP2, TLR10, F13B, VSIG10L, DNAAF4, NR1I2, ANK2, CES2, CCDC158, ALDOB, GCNT3, SEC14L4, CYP7A1, WNK2, CFHR5, SERPINF1, CAMK2B, TRPC1, MASP1, MAL, GNMT, PCSK6, UBE2QL1, HSF2BP, AGMO, LPA, POU2AF1, TXLNB, BLVRA, MAB21L2, GGTLC2, MSI1, TENM2, GPAM, SLC23A3, TRPM8, CYP39A1, SLC22A15, ANGPTL3, MICU3, GDF15, ALDH8A1, VIPR1, ZIC4, ASCL1, ACSL1, TAF4B, TSPEAR, EFNA2, CYP4F3, TMEM144, CAND2, PDP1, GRIA3, SEZ6L2, IYD, TGFB1, CDH23, MAT1A, CYP2C9, ECM2, KCTD17, GNAT2, ABCB4, GRID1, AZGP1, ADRB2, ASAH2, AGMAT, NMNAT2, TMEM176B, CFAP57, GFRA1, OPRPN, FMN1, AMACR, SLC27A2, GLYAT, P2RX3, MOGAT1, ABCA8, CYP2A13, SPIB, FMO4, APOC4, GPLD1, PDE11A, ADH6, CCR6, XDH, SLC44A4, SERPIND1, DEFB132, SPOCD1, SLCO1A2, BICDL1, TIFAB, PEBP4, ENKUR, RDH5, SERPINA12, CD22, DEPDC1B, ABCC9, SALL2, TMEM200A, SLAMF9, AUTS2, SH2D5, MBL2, HAGHL, TRIM29, MYEF2, ASGR1, GSTA1, INHBE, AASS, DSG1, MCOLN2, ENPEP, CYP2A6, UBASH3B, LRG1, PRAME, VEGFD, CYP4X1, APBA1, AVPR1A, SORD, NEURL3, S100A6, TIAM2, SSTR1, TMPRSS9, SLC22A1, ANXA13, CTSV, CXCR1, MOGAT2, SELE, NPM3, GPRIN1, MMP11, C6, TYRP1, PCDHAC2, FBP1, HKDC1, ADGRG7, C3, AR, MRAP2, TTLL4, APOC2, ABCA10, RNFT2, CEACAM20, SCRN1, SCN9A, ZFHX4, GBA3, FRRS1, LHX3, MPDZ, POSTN, CYP2D6, DAAM2, GPD1, CD80, VTN, PLA2G2D, SERPINE2, GULP1, DEPDC7

Column: 40880_2019_369_MOESM2_ESM.docx-0-Additional_File_2_List_of_61_genes_encoding_2-oxoglutarate_oxygenases
Caption: We analyzed the prognostic significance of 61 **2**  Additional file 2. List of 61 2OG-dependent oxygenases
Genes (61): PLOD2, JMJD6, ALKBH1, UTY, KDM3A, BBOX1, TET1, KDM4D, EGLN2, ALKBH4, PHYH, EGLN1, KDM2A, KDM6B, JARID2, JMJD4, ALKBH3, HSPBAP1, P4HA2, KDM6A, KDM5D, KDM4A, ALKBH8, KDM7A, P4HA3, KDM4B, ASPH, PLOD3, P3H2, KDM2B, KDM1B, KDM1A, JMJD7, TET2, TET3, OGFOD1, PHF8, ALKBH2, P3H1, KDM3B, P4HTM, PHF2, KDM5C, KDM5B, JMJD8, ALKBH5, PHYHD1, P3H3, KDM4C, JMJD1C, HR, FTO, P4HA1, TMLHE, ALKBH6, PLOD1, KDM4E, KDM5A, KDM8, EGLN3, ALKBH7
